Paper: PMC6939897
Source: Rummagene, which extracts columns of genes from supplementary tables. Genes are given as human symbols even where the study used another organism, and not in the table's order.

Column: pone.0219229.s001.xlsx-Fiber_analysis-TABLE_A_Dietary_Fiber_Analysis_Melon_Seed_Flour
Caption: dietary fibre of MSF are in Table 2 and Table A and B in **S1 Data**  Dataset.(XLSX)  Click here for additional data file
Genes (8): F10, F5, F9, F11, F12, F8, F7, ATP5PF
